Source: Rummagene, which extracts columns of genes from supplementary tables. Genes are given as human symbols even where the study used another organism, and not in the table's order.

Genes (12): AIFM1 BCL7B ESM1 FYB2 HMX2 HSPB1 IGF1 MAIP1 MUL1 MYB PLCG1 VPS51
Column: main.nxml--Gene_name
Caption: results indicated 10 significantly differentially expressed miRNAs and a total of 2,702 target genes (**Table 7**)  Differential miRNA target gene prediction (part)RHBT1MYBHMX2HSPB1BCL7BHSP30AIFM1BAX1BMAIP1ESM1NUD14PSB7FYB2HA1FVPS51MUL1PLCG1IGF1

Paper: PMC10698676
